Source: Rummagene, which extracts columns of genes from supplementary tables. Genes are given as human symbols even where the study used another organism, and not in the table's order.

Genes (7): GAPDH, XKRX, CCL20, KLF2, RETSAT, DPEP1, SLC39A5
Column: 41598_2025_32260_MOESM3_ESM.xlsx-Sheet1-Table_S2_PCR_primers

Genes (83): PLIN1, ANO5, EEPD1, SOSTDC1, GPT2, MAL, KCNJ15, EBI3, ISX, GIMD1, SLC6A14, LECT2, RBP2, FOXD2, AQP8, ASS1, HSD17B2, CAPN5, POLA2, TEK, C1QA, FBXO32, FLT1, FMO3, ABHD12B, SBSPON, VEGFD, PDK4, TCEA1, SLC30A10, LY86, ELF5, PLAAT1, DDIT4, TM4SF4, SCARA5, PTN, GEMIN7, IL17RE, NR1H4, CEP89, COL9A3, MME, FOS, AZIN2, STARD6, CFD, STING1, SIMC1, SLC16A6, AMIGO3, SOD3, MFAP5, UBE2QL1, EPHX1, FAM3B, GM2A, MAPRE3, BCO1, AQP3, ANKZF1, PGAP6, LCMT2, ENPP7, MMP28, DMRT2, EGR1, MERTK, CCN1, RASL10B, MAL2, IL22RA2, G6PC1, NOS2, TF, G0S2, RBP7, CEP135, SAMD15, FIGNL1, METTL27, SCARB1, CLDN1
Column: 41598_2025_32260_MOESM4_ESM.xlsx-Sheet1-Unnamed_1

Genes (238): P2RY4, ATP5MC1, RPL26L1, XKRX, RPS8, LRP6, FOXD2, ARHGAP22, JUN, FAT1, RPS7, RPL14, BATF3, GTF3C5, EMB, CEL, FBXL2, THY1, MRPL51, COL1A1, PMP22, HSD11B2, RPS3A, ITGB4, MRPS18C, FOS, GLB1L, DYNLT5, CIAO2A, ANKZF1, SLC2A6, RPL29, SLC1A1, FABP7, GPR18, RPL9, SLC6A4, TBX3, RPL34, RPS17, SLC39A14, RPS23, RPL35, BHLHE40, RPS26, GGACT, CLCN1, EFNA3, DEF8, PPP1R1B, KIF21A, GJB1, C6, STMP1, RPS11, VAMP8, TIMM9, C1QA, ATP1B1, OSCP1, RPS12, RBP2, RPS3, RPS2, RPS21, RECQL5, TLL2, ASAP3, DTD2, NPR1, DPEP1, RPL23A, GPR82, ERBB2, SNRPG, RPS6, EEF1D, BCL2L15, CCR6, ENPP7, PTPRR, FABP5, CCKAR, TSKU, RPL3, PHLDA2, DBI, BCO1, ATP5PF, RBP7, SLC20A1, PER3, B4GALT5, ITGB8, KBTBD11, DUSP1, TNNI2, RPL36A, UBR3, RPL10A, CSRNP1, SCG2, AHCY, ASPDH, TNIP3, RPL13, KYAT1, RPL32, CCL20, BTG2, RPS27A, NDUFA7, NR4A1, PLK3, CD40LG, HAAO, PTCHD3, RSAD1, CD79B, SI, SRCIN1, RPL27, IGSF6, HTR6, SH3GLB1, VNN1, TYSND1, HGFAC, RPS14, NQO2, RBIS, KLF2, RPL7, PLAAT1, LYRM2, STC2, CA6, AQP8, SLC9A3, RPL15, BEST4, PI15, TOMM7, RPL11, PDE2A, PER2, STAR, KIF12, GLOD5, RPL5, RPS15A, NOS2, RPL8, RPL24, CD4, RPS25, CKS2, AMIGO3, CHST11, RPL30, KLF4, ROS1, TMEM242, SLC26A3, SOSTDC1, SMIM33, RPS28, ATP5MJ, RETSAT, OTOP2, CACNA1E, RPL23, NDUFV2, BCL11A, NDUFS5, LAMA5, ORMDL2, RPS16, PROM1, TIGD5, SUCNR1, PKIB, NAPB, SLC35D4, GGCX, CST7, RPS24, EIF4EBP1, GKN2, NMRAL1, GALNT8, ADM2, ATP5F1E, MFAP5, HES4, ATOX1, OGN, ABHD6, TACR2, ELF5, SOCS1, MTMR11, RPL31, TNS4, LMBR1L, CA7, HCK, RPL35A, NKX2-2, IER3IP1, EEF1A1, EGR1, SLC39A5, CA9, CNNM2, UCN3, OLFM4, ARL4C, RNF213, GEMIN6, TJP3, HEBP1, EPHA2, FAAP100, RPL27A, CFH, PFDN1, EIF3H, RPL36, CHPF, NDRG4, TSPAN1, RPS15, METTL27, RPL7A, RPL37, IFRD2, SLC44A2
Column: 41598_2025_32260_MOESM5_ESM.xlsx-Sheet1-Unnamed_1

Paper: PMC12820359
